Paper: PMC8149825
Source: Rummagene, which extracts columns of genes from supplementary tables. Genes are given as human symbols even where the study used another organism, and not in the table's order.

Column: 41598_2021_Article_90333.nxml--Unnamed_0
Caption: carbon monoxide transfer coefficient (KCO) (%pred) (r = − 0.29, p < 0.01) (Fig. **3**)  Spearman correlation evaluating serum biomarkers at baseline in comparison with pulmonary function testsIGF-1IGFBP-1IGFBP-2IGFBP-3TGF-β1IL-8TNF-αYKL-40MMP-7MMP9CRP
Genes (6): CHI3L1 CRP IGFBP1 IGFBP3 MMP7 MMP9
